Paper: PMC11655498
Source: Rummagene, which extracts columns of genes from supplementary tables. Genes are given as human symbols even where the study used another organism, and not in the table's order.

Column: fmicb-15-1505191.nxml-TABLE_1-Factors
Genes (21): ARK2N, ATF7IP, CRTC2, EBF1, HIRA, IFI16, IQGAP2, IRF4, JDP2, KLF4, PARP1, PAX5, PIAS1, PLSCR1, POU2F2, PRDM1, RNF4, XBP1, YAP1, ZEB1, ZEB2

Column: fmicb-15-1505191.nxml-TABLE_3-Factors
Genes (11): ATM, BANF1, BRD7, CTCF, FASTKD4, IRF8, PLK1, TERT, TET1, TET2, UPF1

Column: Table_1.docx-0-Abbreviation
Genes (55): ARK2N, ATF6, ATF7IP, ATM, BANF1, BRD7, CRTC2, CTCF, DHX9, DNMT3A, EBF1, ERCC3, FASTKD4, FOXO3, HDAC3, HIRA, HSPA5, IFI16, IQGAP2, IRF4, IRF8, JDP2, JUN, KLF4, KMT2A, MAP3K2, NLRP3, PACS1, PARP1, PAX5, PDLIM7, PIAS1, PLK1, PLSCR1, POU2F2, PRDM1, PRKD1, RAD18, RNF4, SMARCA4, SP1, SRSF3, TERT, TET1, TET2, TOP2A, TRAF6, TRIM24, TRIM28, TRIM33, UPF1, XBP1, YAP1, ZEB1, ZEB2
